Paper: PMC4402507
Source: Rummagene, which extracts columns of genes from supplementary tables. Genes are given as human symbols even where the study used another organism, and not in the table's order.

Column: supp_gku1393_nar-02721-met-f-2014-File010.xlsx-glioma-GENE
Caption: SUPPLEMENTARY DATA
Genes (636): RPA2, JAK1, BTRC, GABBR2, NID1, IFNGR1, RALGDS, AKT1, CCL3L1, LAMC3, CDKN1A, CD1D, DACH1, PCDHA9, NKX3-2, SRC, HSPA8, PSMC2, MAG, HOXA9, CDK5RAP2, ATM, CHEK1, HCLS1, NF1, BCLAF1, LAMC1, CACNA1F, RB1, IGFBP7, NUCLEOLIN, NAP1L1, BSG, WEE2, CFTR, IGF2R, PDGFRA, PSMA5, SFN, MAP3K4, AKAP8, MET, RPA3, GRK1, CACNA1I, LAMA3, GSTM1, XIAP, ARHGAP45, ZNF3, HGF, CACNA1S, CNKSR2, IL2RA, KMT2A, GNAO1, SLC6A3, CTNNA2, ACAN, PRKACG, STAT3, EGR1, PRKCG, XRCC2, EIF2AK2, JAK2, CELF2, SKAP2, CNTN2, PCDH11X, COL4A1, FANCA, SMC3, RYR2, IL22, MASTL, LAMB4, PCDH15, PIK3CG, BCAR1, STAT1, NOS1, MAPK1, PCDHA8, HSPG2, HNRNPH3, RHOG, ANK3, COL14A1, CBX3, CDH17, NTRK1, GRB10, STAT6, PPARG, ROCK2, RECQL5, INSR, PIK3C2G, FLI1, CFHR1, MELK, ITGA1, CEBPA, SHB, CDH20, PLCB1, FGF18, IGFBP3, SDC1, LUM, VCAN, RYR1, EIF4A1, SFI1, SHANK3, NOX3, PSMB8, LIPG, ASPM, APOB, COL2A1, CALML6, IKZF3, CELSR3, FRYL, LILRB3, PTPRB, CASP3, PCDHB5, RASSF5, GABRQ, CTBP1, RASGRF1, BMPR1B, RAF1, PTPRC, CBLB, CNOT2, COL6A3, FLNB, RAB3GAP2, ITGAX, LAMA5, TSC2, RIMS2, CDH18, ELAVL1, RECQL, MAPK8, FBN2, MCM6, SYNJ1, BLM, F9, IL12B, DDIT3, ITGB1, NCAPG, IL12RB2, TAP1, RRM2, KLC2, GABRA6, CD3G, LRP2, DKK2, ELAVL2, PRKCD, NEFH, MAP3K6, POLR2E, ITGA10, CTSB, APPL2, RAD21, MAP2K3, CDKN2C, CYCS, CDH19, ROBO1, FLNA, SMC1A, EZH2, SGO2, VEGFA, SH3GL3, PLG, PPP3CC, CD8A, ERBB4, HNRNPA2B1, PCM1, STX1A, KHDRBS3, SEC61G, RPS4Y1, PDGFRB, PLCG1, HLA-DRB1, PCDHB4, CELSR1, TCF7L2, PCDH19, RBBP4, COL5A2, KCNV1, RASA1, GABRA1, SVEP1, AMPH, POU2F1, NFKBIA, PTPN11, ADCY2, FANCF, PTPN6, PSMD4, KCNA4, LAMB1, CEP135, ADCY1, CCT6A, CBL, SRPRA, PPP1R1A, PCDHB13, GNG12, HCK, ACVRL1, PIM1, ERCC4, PRKACA, LRRC7, PGR, CDKL2, FLT4, ERCC5, FZD4, TPO, GNGT1, PCDHB6, CSNK1G1, TPX2, NXF1, ATN1, F8, CCT2, AFDN, PCDH11Y, IL7, CNTNAP1, DNMT1, PPP1R3B, RFC4, DBF4, SCML2, PCDHB2, MAP4K1, FGFR2, RAD50, APEX2, CEP70, CDH23, CACNA1H, TJP1, ESR1, VAV2, PHKG1, DYRK1B, VAV1, FLT1, MYOD1, BRCA1, PRKG2, CDH22, CEBPB, MYBL1, MXD1, TUBGCP5, NBN, ITGB4, MYF5, GNAI1, EPC1, RPS6KB1, PIK3C2B, CDKN1B, RPN1, CEP41, GNA15, CSNK2B, IFNA2, POLR2B, LRP8, CEP72, SMARCA2, PCDHAC2, MRE11, CDKN2A, CCNE1, IL32, FGFR1, HLA-A, TBL1Y, KCNJ4, STAT5B, GABRG2, MMP7, ZWINT, SREBF1, IFNG, GLI1, EWSR1, PIK3R1, DFFB, NCF1, COL1A1, MAP3K5, CDH5, TMPO, CDH9, MYC, IFI16, COL6A2, MKI67, GLI2, EZR, KCNB1, ZNF212, VAMP7, CACNA1G, MACF1, KCNH1, ACTB, ITGAM, PPP3R1, PTEN, RNF8, MAPK13, SRPK1, TCF12, FRS2, FGF13, TNC, CDK6, RYR3, SLIT3, PPP2R5D, NSF, PIP5K1C, DLG1, ADCYAP1R1, ITGB2, GRID2, MDM2, OFD1, BCL2, JAK3, SHC1, RELN, KIFC3, GNAT3, PIK3CD, CALML5, DNMBP, ITGB8, PPARA, MCM4, MCM7, GNAS, ITGB3, RBMY1A1, PPP2R1B, TUBA3C, COL1A2, HLA-DRA, EPS8, PTBP1, CLTC, CREBBP, KDR, KALRN, FANCM, SP1, VEGFC, HOXA2, NRXN1, COL4A5, PHKG2, ADAM12, PSIP1, PPP3CB, PLAT, PARD3, ATRX, KIT, IKBKE, AKAP6, SMAD4, PRKX, MNDA, ARRB2, MED13, CACNA1E, PLAU, P2RX2, SDC2, ACTA2, FAT2, DNAH9, NEK2, ITGA7, EP300, PCDH7, TOP2A, MCM5, DCHS2, PIP4K2A, FBLN2, GLI3, EGF, FAS, TRPV6, ADCY9, ERBB3, ITPKA, RAC1, CALM1, ERBB2, MAPKAPK3, FYB1, TUBA4B, TES, MMP12, TP53, ADCY8, SP140, GABRA5, SSRP1, HLA-DQA1, FZD10, PTPRM, BARD1, YWHAG, MVP, ANK2, GABRB3, PNLIP, KIR3DL2, SLC26A8, TTN, GRIN2C, CNTN1, FGFR4, LAMB3, COL6A1, ITGA8, MDM4, VASP, IKZF1, CCR6, ARHGDIB, LAT, DMD, HLA-C, BUB3, AXIN1, PIK3R5, CEP63, ATR, HDAC2, CDH8, PLCZ1, ROCK1, RUVBL2, NFKB1, SOCS5, RPS6KA4, CEP250, S100A8, KCNG1, COL4A3, PLK1, ADCY6, SMO, PARP1, TAMALIN, ERG, RABIF, CRKL, EPHA1, FLNC, EEF1A1, VLDLR, PSMA2, CLSPN, CACNA1C, VAMP3, RBMX, MAGI2, NOD1, GABRB2, PCDH9, PDGFD, CTNNB1, GRB2, HLA-DOA, DCHS1, HLA-DQB1, ZNF274, ANK1, PIK3CA, TGFBI, PRKCQ, ITGB7, DDB1, FN1, NUMA1, FOS, F10, CDC23, E2F4, HSP90AA1, KLHL9, HLA-B, HFE, B2M, AKAP9, SLC18A2, CDC27, DSP, KCNV2, DCTN2, DRD5, KCNS3, CDK4, CIT, CDH15, FANCD2, WWOX, NOS3, CACNA1B, PPIA, HLA-G, CELSR2, TARDBP, RHOV, YWHAH, NOTCH2, RAN, ACTN1, ROBO2, CKAP5, ITGA4, CDKN2B, PCDHB7, TYK2, COL11A2, SYT1, NDN, CHEK2, LRP1, LAMA4, CHP2, RPS6KB2, SRI, ERCC6L, FBLN1, DLG4, GRIN2A, PIK3R2, ITSN1, LAMA2, RERE, PPP1CC, ERCC2, MSH6, NFATC1, NLRP12, SYNJ2, MCM3, PXN, PTK2B, NGF, NCAPH, ITPR1, RXRA, IGF1R, FCER1A, VAMP1, SGCB, FOXG1, ABL1, HLF, ANAPC1, TUBG1, ETS2, FGFR3, CACNB3, PRKDC, PIK3CB, SOS1, KTN1, F2, ACTG2, KCNB2, MYOG, PRKAR1B, NOTCH4, ANAPC7, PRKCA, GRK5, LAMA1, ADCY5, CD79B, POLA1, CDK7, KIF15, STXBP1, TUBG2, PCDHGC5, CHL1, RALA, PRKCB, LSP1, CD3E, LYN, CDHR2, TEK, CUL1, SDCCAG8, CCNF, FOXO3, PLCG2, EGFR

Column: supp_gku1393_nar-02721-met-f-2014-File010.xlsx-ovarian-GENE
Caption: SUPPLEMENTARY DATA
Genes (333): NLRC4, JAK2, PTEN, LRP1, EP300, ANGPT1, JUN, BID, MAFA, PTPRB, SP1, DAZ4, EHHADH, COL1A1, S100A9, AR, CTSH, VLDLR, PIP4K2B, RBX1, CLK2, CDKN2B, MEN1, PIP5K1A, SHC1, PIK3R1, MYB, ARID1A, PRKAR2B, TNFRSF11B, PPARG, PRKCI, DNMT3A, RHPN1, E2F1, SCMH1, AKAP3, GRB2, PLK1, WWOX, PIAS3, PIK3CB, EDN2, NRAS, MYLK, TPSAB1, ORC5, MYC, ECEL1, KLF9, EGFR, GADD45A, GP5, TNFRSF6B, PAK6, HPN, DDX5, RFX1, LIMK2, YWHAE, CASP1, DLAT, MAPK14, NFIB, ATRX, TNFSF10, EVPL, NF1, CCNA2, KRAS, BRCA1, HLA-G, YWHAH, RPS4Y1, CDC25B, LMNB2, KAT6B, PRKCZ, ECE2, ANXA2, FOXF1, RELA, RAP1B, PSIP1, SRPK1, HTT, CFHR1, CBLC, AFDN, USF2, STAT1, CD24, DNMT1, FYN, CDKN2A, ACTG1, PKN1, AQP4, NFIC, ATR, INSR, BCL9, SMAD4, GLIS3, UQCRC1, PIAS2, KCNQ4, LILRB2, MAPK8, CCN4, TTN, CTSL, NLGN1, CRMP1, KCNB1, BCR, SRF, NOTCH4, TLN1, ETV3, RB1, IGF2, HOXD12, CLK1, MLH1, TXN, DYNC1H1, ESR1, PCDH11Y, NGFR, CDKN1B, PDK1, LRP6, PPP2R2B, PIK3R3, CHRDL2, FOS, MAP2K4, BCL2, ADCY9, COL3A1, EEF1D, FGFR4, EPOR, CCND1, IGF1R, PGR, GLI2, LHX4, PTPRH, COL14A1, SIN3B, DAXX, PSMB4, NRXN3, CCND3, CCNB2, OVGP1, CLDN1, NDN, SUPT16H, C3, RBMY1A1, ESRRG, PPP3CA, ITGAV, TRPC4, SMARCA4, CXCR4, CDK4, YWHAZ, SMARCD2, TYK2, RFX3, AURKA, PPFIBP1, CREBBP, LRP2, APBA1, ADAM12, MET, PAK4, MAP3K1, SMAD3, KCNQ3, MMP8, LAMB1, PTK2, CDT1, RNF4, STAT3, IL5RA, CGN, EN2, CTTN, TNF, PIP5K1B, YWHAB, NECTIN3, UBR5, PDGFRB, H2AZ1, MYCBP, TPX2, COL1A2, DSP, ZFHX4, MED13L, TFAP2C, BMPR2, HDAC2, GLI3, NECTIN1, ETS1, ZFP36L2, DLX2, PML, LAMA5, HFE, AQP1, TBX2, TRIM24, PPP2R2C, CSNK2A1, PRKACA, TBX15, CCNE1, PON1, ROPN1B, NOTCH3, PVR, UQCRB, MAFG, AKT2, MMP14, CASP2, HLA-C, TK1, TLE1, MEIS1, NGF, MED29, TJP1, PAK2, EIF2S1, UQCRFS1, NCOA3, CASK, ZBTB17, CTNNB1, SMAD1, HLA-B, CHD7, TTK, AKT1, BAX, LRPAP1, KIF15, MSX1, GSTM1, CHUK, TFDP1, MYH9, NDUFA9, PRKCA, SERPINB5, NUMA1, TP63, SNW1, DLG4, KLK3, KCNQ2, RBL2, KIF21A, NCOR2, JUNB, KPNA2, HOXB3, SPARC, BCAT1, HIF1A, HNF1A, ROPN1, YWHAG, YWHAQ, RBL1, PIK3C3, EDN1, PIK3CA, CYC1, MAP3K5, FADD, MASTL, SUZ12, DMD, LIPE, EP400, JDP2, MAPKAPK2, CDK2, PRKCG, ITGA1, AKT3, BLM, HLA-A, RAF1, NLGN2, BCL6, BCL2L1, MYBL2, HOMEZ, PAX3, SMARCB1, DKK2, ATN1, DVL3, CBX3, FGFR3, CBX4, TFAP2A, TRIM22, GLI1, KAT7, FN1, ITGB4, NQO2, CEBPA, FGFR1, TOP2B, TP53, PIK3R5, CASP3, PRKCB

Column: supp_gku1393_nar-02721-met-f-2014-File011.xls-1-Unnamed_1
Caption: SUPPLEMENTARY DATA
Genes (111): CDK4, PSMA2, PPIA, VCL, MDM2, ACTB, STX1A, SGO1, FLNC, PIK3CG, PRKG1, TES, PPP1R1A, ITGB3, AKAP9, DBF4, CEP135, KLHL9, DNMBP, CCT6A, SRGN, CALML5, CFTR, IKZF1, PCDH11Y, MAPK8, YWHAH, CACNB3, IFNG, NCF1, LRP1, CDH23, PTEN, KIT, CUL1, ERBB3, NOS1, RAD21, DDIT3, ITGB1, HNRNPA2B1, ADAM12, KDR, PTPRB, GLI1, WEE2, RALA, GLI3, ELAVL2, SHC3, PCDH15, LAMB4, RBBP4, ZNF3, MCM7, ITGB8, ZNF212, APOB, AMPH, RASSF5, VAMP3, NOS3, ACTA2, RELN, IGFBP3, SMO, EPC1, CCT2, HOXA9, CNTN2, PPP3CB, ZWINT, DCTN2, XRCC2, BTRC, PIK3C2B, PRKCQ, STAT6, EGFR, DNA2, FGFR2, ATN1, ITGA8, CDK6, GNAT3, EZH2, PIK3CD, PTPN6, KIF5A, DBNL, TCF7L2, PDGFRA, MKI67, SLC18A2, CDKN2B, PNLIP, HUS1, COL1A2, CHN2, SMARCA2, VLDLR, NOD1, PLAU, FRS2, STK17A, FN1, SMC3, MET, BUB3, CDKN2A, SRI

Column: supp_gku1393_nar-02721-met-f-2014-File011.xls-1-Unnamed_2
Caption: SUPPLEMENTARY DATA
Genes (111): DFFB, PPP3CC, PPP3CB, ZNF3, NRXN1, XRCC2, PSIP1, RABIF, SMO, GLI1, MDM4, EZH2, CEP135, HNRNPA2B1, CFTR, SRGN, MAPK8, STK17A, PDGFRA, CUL1, LAMB4, FLNC, IKBKE, KCNJ4, LRP8, ITGB1, IGFBP3, AMPH, ELAVL2, CCT2, IKZF1, RALA, SLC18A2, COL1A1, ADAM12, DNMBP, AKAP9, TRPV6, IGFBP7, BUB3, MSH6, HUS1, CDK6, NOD1, ATN1, FAS, ZWINT, HOXA9, ADCY6, ZNF212, KDR, PTPRB, MKI67, DNA2, STX1A, CDH23, PRKACG, PLAU, PPIA, PSMC2, ADCYAP1R1, VLDLR, EPC1, CALML5, PRKCQ, CNTN2, ITGA8, MET, KLHL9, ITGB8, MDM2, TEK, ACTB, PIK3CD, CHN2, LRP1, SRI, FRS2, CDKN2B, MCM7, CACNB3, DBF4, ERBB3, CNOT2, PRKG1, PNLIP, SMC3, DDIT3, VCL, STAT6, WEE2, PSMA2, VAMP1, ACTA2, NCF1, NOS3, SEC61G, BTRC, TCF7L2, TES, CCT6A, MAPKAPK3, MASTL, IFNG, GLI3, TBL1Y, GNAT3, PXN, DCTN2, KIF5A, DBNL

Column: supp_gku1393_nar-02721-met-f-2014-File011.xls-1-Unnamed_4
Caption: SUPPLEMENTARY DATA
Genes (54): CASP2, MYC, EPOR, LRP2, NOTCH4, GRB2, MYCBP, DVL3, CSNK2A1, STAT1, SRF, PGR, UBR5, MAFA, ECE2, GLIS3, NOTCH3, LAMA5, EDN2, MAPK14, TNFRSF11B, AURKA, RNF4, GP5, ROPN1B, TFAP2A, JUN, RFX1, FOS, USF2, BCL6, BCL2L1, COL14A1, CCNE1, CEBPA, PTK2, YWHAZ, MMP14, CTNNB1, PRKCI, RHPN1, PRKACA, TNFSF10, TRIM24, PSMB4, NUMA1, CLK1, ETS1, SRPK1, SHC1, PAK2, CBX3, MMP8, PIK3CA

Column: supp_gku1393_nar-02721-met-f-2014-File011.xls-1-Unnamed_5
Caption: SUPPLEMENTARY DATA
Genes (70): ANGPT1, JUN, SIN3B, EN2, EDN1, EHHADH, TNFRSF6B, CCN4, JDP2, UQCRFS1, JUNB, HOXD12, S100A9, BCL6, NECTIN1, AURKA, NFIB, PIAS3, AKT2, RFX1, EVPL, CCND3, RHPN1, PRKACA, DVL3, AQP1, PIK3R3, ITGAV, CASP1, GP5, PTK2, PRKCZ, CEBPA, USF2, PDK1, KCNQ3, ROPN1B, PIK3CA, HOMEZ, TFAP2C, DSP, EDN2, TNF, ROPN1, MSX1, KCNQ4, COL14A1, CYC1, UBR5, ETS1, UQCRB, KIF15, MAPK14, CLK1, TNFSF10, PAK2, CLDN1, SHC1, MAFA, PKN1, TNFRSF11B, EPOR, NOTCH3, ECE2, CDC25B, YWHAZ, SCMH1, CASP2, MMP8, TPX2

Column: supp_gku1393_nar-02721-met-f-2014-File011.xls-1-Unnamed_7
Caption: SUPPLEMENTARY DATA
Genes (116): SYNCRIP, COL3A1, JAK1, LAMA4, CNTNAP5, RBBP7, ELK1, STAT3, TRPC4, MIB2, TIMELESS, CELSR2, MYBPC2, GNGT1, VAV3, H4C1, UBE2V2, PRKDC, PKD1, PENK, AP1S2, LPAR3, TRPC1, SCNN1B, COL6A6, VEGFD, TP53BP1, XRCC6, CDH3, PLCE1, RPS6KA3, APBB3, DCHS2, PCDHA13, MRAS, PABPC1, TNNC2, RPL7, PTK2B, UBR5, COL27A1, NEB, PIP5K1C, NTRK1, SP1, PCDHA12, VAV1, TTN, SNX17, COPS5, RELN, PAG1, LRP1, NCOA2, ST8SIA4, ADAM9, CHD3, PCDHB7, GLI2, NOTCH2, TOP2B, TRRAP, CACNA1E, FGFR1, SUV39H1, YWHAZ, MED1, ELMO1, MYC, TCEA1, EEF1B2, ITGB8, WWP1, KCNA3, STRN4, PRKCA, NR1I3, SLC12A2, DMD, TBL1Y, PLN, ACTC1, USH2A, ITGAD, RB1, NCK1, NCOR1, NUP98, ITPKB, GRIN1, MYBL1, OBSCN, HNRNPA2B1, GTF2H2, COL12A1, VCAN, PLCG2, HSPG2, RYR2, PRKX, TBL1X, STK4, PCDH19, HOXA5, LYN, NUMB, ERBB3, MTHFD1, KRT1, LAMC1, COL22A1, ZBTB16, COL11A1, TJP3, SCN5A, STAT4

Column: supp_gku1393_nar-02721-met-f-2014-File011.xls-1-Unnamed_8
Caption: SUPPLEMENTARY DATA
Genes (120): FANCI, PLAT, VEGFD, PTK2B, MCC, MED1, ERCC3, ADCY8, STAT6, OCLN, EDN2, CDC7, CDC27, TNN, PLN, COPS5, PCDHAC1, CACNA1S, NCK1, RDH10, APC, ANAPC2, FYN, SMAD9, GNGT1, FBN2, RASAL2, LPAR3, UBE2V2, RARB, INSRR, CDH24, MKI67, KIF14, LAMC1, NPHP1, H3C1, EEF1D, COL4A4, PENK, MCM2, OBSCN, YWHAZ, CDH22, APPL2, NF2, PCDHA9, NTRK1, FGF13, CGN, HNRNPA2B1, CCAR2, MYBL1, RPS6KA3, NCOA2, NDUFS3, THBS1, VAV1, AP1S2, FN1, SNX17, RPA2, RPL7, COL14A1, MSH6, MAP2K7, MADCAM1, MYH7, ADAM12, THAP12, ITGA6, IFI16, ADCY6, KCNA3, GLIS1, HLA-DRB5, PCDHA3, PDE4C, UBR5, CDH13, MDM4, POLA1, TBL1X, CSDE1, HOXA5, ITGB8, ITPR1, TBX4, TRIO, NCK2, SUV39H1, SDC2, CNOT1, TNFRSF13B, PCDHGA9, LAMC2, IL6, TNNC2, ELMO1, TCEA1, MAML3, ANAPC5, ARHGAP6, COL22A1, COL3A1, PABPC1, SHC1, ELK1, CHD9, HOXA10, PEG3, RBBP7, NHLH2, LYN, MEFV, HDAC2, COL4A2, ITGAD, COL6A6, MRAS
